Paper: PMC10762817
Source: Rummagene, which extracts columns of genes from supplementary tables. Genes are given as human symbols even where the study used another organism, and not in the table's order.

Column: 13195_2023_1372_MOESM2_ESM.xlsx-Additonal_file_2_Table_S1_DE_L-Unnamed_2
Caption: total, we identified 190 dysregulated LR interactions across six major brain cell types (Fig. **2**)  Additional file 2: Table S1. Dysregulated ligand-receptor interactions in AD identified in the discovery dataset
Genes (27): A2M, AGT, APOE, APOO, C3, CALM1, CALM3, COL4A5, COL5A3, FARP2, HLA-A, HSP90AA1, LAMA2, MAML2, NCAN, NRG3, NRXN1, NRXN3, PSAP, PTN, RTN4, SEMA3B, SORBS1, ST6GAL1, TIMP3, VCAN, WIF1

Column: 13195_2023_1372_MOESM2_ESM.xlsx-Additonal_file_2_Table_S1_DE_L-Unnamed_3
Genes (45): ADCY8, ADCYAP1R1, ALK, APLP2, CACNA1C, CD22, CD81, CDH10, CDH2, CRHR1, DDR1, EGFR, GPR37, GPR37L1, GRM3, GRM5, GRM7, IL1RAPL2, INSR, KCNQ3, KCNQ5, LINGO1, LRP1, LRP4, LRP6, NLGN1, NLGN3, NOTCH2, OPRM1, PDE1A, PDE1C, PLXNA2, PLXNA4, PTPRA, PTPRB, PTPRS, PTPRZ1, RPSA, RTN4RL1, RYK, RYR2, SDC3, SDC4, SORL1, SORT1

Column: 13195_2023_1372_MOESM4_ESM.xlsx-Additonal_files_3_Supplementar-Unnamed_2
Caption: of the results, we replicated the analysis using an independent snRNA-seq dataset (n = 56,**4**)  Additional file 4: Table S3. Replicated dysregulated ligand-receptor interactions in AD identified in both discovery and replication datasets
Genes (10): APOE, CALM1, CALM3, COL5A3, HSP90AA1, NRXN1, RTN4, SEMA3B, ST6GAL1, TIMP3

Column: 13195_2023_1372_MOESM4_ESM.xlsx-Additonal_files_3_Supplementar-Unnamed_3
Genes (24): ADCY8, CACNA1C, CD22, DDR1, EGFR, GRM3, GRM5, GRM7, INSR, KCNQ3, KCNQ5, LINGO1, LRP1, LRP4, LRP6, NLGN1, NLGN3, PDE1A, PDE1C, PTPRA, RTN4RL1, RYR2, SDC3, SORL1

Column: 13195_2023_1372_MOESM7_ESM.xlsx-Additonal_file_7_Table_S6_LR_M-Unnamed_1
Caption: We identified 1**7**  Additional file 7: Table S6. Ligand-receptor pairs prioritized by MAGMA and PRSet pathway analyses and related Gene Ontology terms
Genes (6): APOE, CALM1, CALM3, HSP90AA1, NRXN1, TIMP3

Column: 13195_2023_1372_MOESM7_ESM.xlsx-Additonal_file_7_Table_S6_LR_M-Unnamed_2
Caption: We identified 1**7**  Additional file 7: Table S6. Ligand-receptor pairs prioritized by MAGMA and PRSet pathway analyses and related Gene Ontology terms
Genes (12): CACNA1C, DDR1, EGFR, GRM5, GRM7, INSR, LRP1, LRP4, NLGN1, NLGN3, RYR2, SORL1

Column: 13195_2023_1372_MOESM3_ESM.xlsx-Additonal_file_3_Table_S2_DE_L-Unnamed_2
Caption: upregulated and 618 downregulated LR interactions across six major brain cell types (Additional file **3**)  Additional file 3: Table S2. Dysregulated ligand-receptor interactions in AD identified in the replication dataset
Genes (88): A2M, ADAM12, ADAM9, ALCAM, APOE, APP, ARF1, BCAN, BSG, C3, CALM1, CALM3, CD38, CDH1, CNTN1, CNTN4, COL11A1, COL4A2, COL5A3, COL9A2, CX3CL1, DKK3, DSCAM, EFEMP1, EFNA5, ENTPD1, FARP2, FGF13, FGFR3, FSTL5, GNAI2, GNAS, HGF, HLA-DMB, HLA-DPB1, HLA-DRA, HMGB1, HSP90AA1, HSP90B1, HSPA1A, ITGAV, ITGB3BP, LAMA1, LAMA2, LAMC1, LRIG1, MAML2, MFGE8, NCAM1, NCAN, NLGN3, NPTX1, NRG1, NRG3, NRXN1, NRXN3, NTNG2, NTRK3, OMG, PDGFC, PLAT, PSAP, PSEN1, PTMA, PTN, RELN, RIMS1, RSPO2, RTN4, SEMA3A, SEMA3B, SEMA3D, SEMA4D, SEMA5A, SEMA6A, SIRPA, SLIT2, SORBS1, SPON1, SPP1, SPTBN2, ST6GAL1, TF, THY1, TIMP3, TNR, VCL, VEGFA

Column: 13195_2023_1372_MOESM3_ESM.xlsx-Additonal_file_3_Table_S2_DE_L-Unnamed_3
Genes (142): ABCA1, ADCY1, ADCY7, ADCY8, ADCY9, ADCYAP1R1, ADGRL1, ADORA1, ALK, APLP1, APP, CACNA1C, CD163, CD22, CD4, CD44, CD46, CD47, CD74, CD81, CDH10, CDH2, CHL1, CHRM3, CNR1, CNTN5, CX3CR1, DAG1, DCC, DDR1, EDNRB, EGFR, EPHA10, EPHA3, EPHA4, EPHA5, EPHA6, EPHA7, EPHB2, ERBB3, FGFR1, FGFR2, FGFR3, GFRA1, GPC1, GPR37, GPR37L1, GRIN2B, GRIN2D, GRM3, GRM4, GRM5, GRM7, IGF1R, IL6R, INSR, ITGA3, ITGA9, ITGAM, ITGAV, ITGAX, ITGB1, ITGB5, KCNQ1, KCNQ3, KCNQ5, KREMEN1, LGR4, LGR5, LINGO1, LRP1, LRP2, LRP4, LRP6, LRP8, LRRC4, LRRC4C, MAG, MET, MYLK, NETO2, NLGN1, NLGN2, NLGN3, NOTCH1, NOTCH2, NPTXR, NRCAM, NRP1, NRP2, NRXN1, NRXN2, NRXN3, NT5E, NUCLEOLIN, OPRD1, P2RY12, PDE1A, PDE1C, PDGFRA, PDGFRB, PECAM1, PLXNA1, PLXNA2, PLXNA4, PLXNB2, PLXND1, PTH2R, PTPRA, PTPRB, PTPRD, PTPRF, PTPRG, PTPRM, PTPRS, PTPRZ1, ROBO1, ROBO2, ROBO3, RTN4RL1, RYR2, SCARB1, SCN8A, SDC2, SDC3, SDC4, SDK2, SIRPA, SLC16A7, SLC17A7, SORL1, THY1, TLR1, TLR2, TMIGD3, TNFRSF19, TNFRSF21, TRPC3, TRPC5, TYRO3, VIPR1, ZNRF3

Column: 13195_2023_Article_1372.nxml--Target_gene
Caption: Finally, following our previous work, we explored potential repurposable drugs targeting the **1**  Drug repurposing analysis of Therapeutic Target DatabaseCACNA1CEGFRGefitinibOsimertinibHSP90AA1CromoglicateINSRMetformin arginine-hemisuccinimideRyzodeqGRM5GRM7LRP1APOE
Genes (8): APOE, CACNA1C, EGFR, GRM5, GRM7, HSP90AA1, INSR, LRP1
